Gene lists read by software from the paper's tables and supplementary files (Rummagene). Names were converted to human gene symbols, whatever the organism studied; row order is not kept.

Genes (7): RAD50, BRCA1, MRE11, PRKDC, BRCA2, XRCC4, RAD51
Column: v1.xml-Table_1-Protein

Paper: PMC13656598
